Paper: PMC3638713 (part 4 of 31)
Gene lists read by software from the paper's tables and supplementary files (Rummagene). Names were converted to human gene symbols, whatever the organism studied; row order is not kept.

Column: OTT-6-447-S4.xml.xls-t-test_p-value_threshold_0_01-Unnamed_44
Caption: Health. The fold changes of genes that were upregulated in cancer are also reported (**Supplementary Table 4**)  The fold change of genes that were upregulated in cancer
Genes (421): VAT1, PODXL, ERAP2, PMEPA1, MAGED1, IGFBP5, PGM2L1, NDUFB4, FUS, SLC4A1AP, MYO6, SLC19A1, ZNF281, PARP6, NFRKB, DUSP10, APOLD1, KDELR3, HSP90B1, PCDH17, USP6NL, CDCP1, IFNAR1, CMIP, PRRC2C, HAUS3, CAPN13, PDLIM4, NRIP2, MMS19, REXO4, SPON2, EIF3B, MET, EMC8, EXOSC3, TCEA1, ANGPTL2, COL1A2, APLN, KIAA0232, ZFAND5, RCBTB1, TEAD1, METAP1D, CREM, DIDO1, ZAN, PPHLN1, FARP1, ACTN1, PFKFB1, NFATC3, DAB2, SLC30A6, YIPF2, SORCS2, GNAL, CD34, SLC25A14, IDI2, MPP2, MAP3K20, CD109, SACK1A, PGBD5, GPX8, ARHGEF39, INTS5, MROH1, SPTAN1, KCNE3, TM7SF2, LOXL2, EPRS1, NRP2, PHLDA1, ZNF7, FAM234B, SETX, ALDH3B1, OLFML2B, TAF2, BCL2A1, PLOD3, GTF2H3, PPP2R3B, RAB18, YARS1, CEBPZ, MMP2, ARPP21, POLA2, RECQL, ELK4, GALNT4, LIPG, CRAMP1, PHC2, RRP12, ALCAM, DOCK6, PGP, COG2, MR1, GDF11, CENPI, LPCAT1, SNRPN, LAMC1, MTRF1L, SOX18, TPM2, CDK8, MED13L, PCNX1, WARS1, GREM1, REV1, INTS3, SLC2A8, ZNF263, FLT1, CCDC150, BAG5, ZNF446, IL17F, MCM10, BLOC1S6, COL6A3, ADAMTS1, COL1A1, CALU, OLFM4, BRPF1, RRP7A, TMEM231, FKBP10, GTF2I, CBX3, ELP6, GLYATL1, MAPKBP1, NBEAL2, NUP133, WRAP73, COG4, NOCT, HES6, HCAR3, ANXA3, MRPL57, SLC35A2, TSLIG3A, GCN1, GALNT6, PRXL2C, ALS2CL, RAB12, ANAPC5, TNFRSF10A, TMF1, BSPRY, ELK3, DNAAF4, NLRP11, PI15, ARMCX3, SPTBN2, N4BP2L2, SH3TC2, NAXD, IL1B, TAF1D, SNRNP200, ATAD3A, SORD, RC3H2, PITPNC1, TMEM41A, RESF1, U2AF1, TM7SF3, NKX3-1, DPY19L1, WDR5, GTSE1, TMEFF2, KANK1, RBM33, MORC2, ABCC10, WAPL, SUSD1, DDX23, MPG, SRRT, SPIN3, CAMKK1, COL4A2, ARPC1B, CIMIP2A, LRRC8E, RALGDS, UBAC2, GABRE, SNRK, IMPG2, SKI, UBE2R2, CEBPB, DLGAP4, IQCH, SERBP1, KLRC4, SCAMP1, CNTNAP2, PTPN14, LIG1, ZDHHC11, NFIX, RBPMS, INTS1, TKT, ATAT1, TNFSF15, CSGALNACT2, C2CD2, RBMX, PTK2, DDB1, ZMAT3, MAFF, SAC3D1, POLR2D, CHST12, NMD3, PRDM11, LPGAT1, ASIC1, OTUD6B, CAPZA2, MCFD2, FMNL3, CXXC5, AKIP1, GLCE, AFF4, KPNA2, ZC3H7A, HYAL2, RBM34, FJX1, PRSS22, PSME4, SLC19A2, NGDN, ALS2, FNBP1, MAP4K2, CARD9, TMEM208, HNRNPM, PLA1A, SRPX2, INTS6, SEC16A, TIMP1, KCNA1, PIEZO1, KIRREL1, RBM25, FANCB, DIPK2B, FASTKD4, TRMT2B, HSPA12B, CYB5R5, ENG, CSF3R, GSPT1, ASXL1, SIK3, CRTC3, RBCK1, DEPP1, PSMD13, PLEKHA8, CAVIN1, WNT16, MMD, PES1, DPP7, VPS53, KRT6B, HMGB1, LCN2, CDK5RAP2, ASNS, TAOK1, MSTO1, METTL26, ACAT1, HIBADH, GTPBP4, DGKE, ZFP41, THSD7A, NFKBIZ, BMS1, FLNA, MDH1B, KIF14, SPATA45, CFB, CEP41, CPSF2, NSUN5, SUCO, THOC2, ADAM15, PLS3, POM121C, RAB3GAP2, COL18A1, ATAD3B, PSD, ESAM, MAGED2, RINT1, CCDC38, CAB39L, TEAD4, ANKRD11, RIF1, CDK13, AKAP10, CXCR2, OBI1, CD70, HSD17B7, FNIP1, GTF3C5, NNT, PKP4, ITGA7, UEVLD, RHBDF1, PDLIM7, THRAP3, CCNC, NSUN7, MEF2D, DNM3, SOD2, BATF3, PTBP1, ZXDC, TRIM29, COL4A1, ZNF683, VWF, STRIP2, MACF1, FAM219A, ATRX, AHDC1, ARID4B, HECA, ITGA1, SOCS3, CHPF2, DDB2, CCT6A, MCAM, RPL7L1, NDUFA11, TRIM44, RASA2, RO60, RNF207, LAMP1, ADAMTS9, OGFOD1, RBM26, ADGRG1, TELO2, THBD, ATR, IL4I1, MRFAP1, FBXW2, TAGLN, BCLAF1, STARD13, PLSCR3, ABCA13, DENR, ANKIB1, RCN1, COX15, WFDC10B, GPAA1, NRTN, DNM1, CUL4B, POM121, SLC2A3, CELSR2, ANAPC4, ZNF76, FAM111A, RIBC1, RARS1, NCAPG2, BAG3, NCOR2, SLC39A6, RAB29, DNAJC10, PLEKHS1

Column: OTT-6-447-S4.xml.xls-t-test_p-value_threshold_0_01-Unnamed_46
Caption: Health. The fold changes of genes that were upregulated in cancer are also reported (**Supplementary Table 4**)  The fold change of genes that were upregulated in cancer
Genes (2123): MID2, TASOR, KCNA2, ARMCX3, SPEM1, CABP1, SH3PXD2B, PRRT1, F8, TSHZ3, OGFOD1, GPX7, HYCC1, LZTS2, PHF10, ZDHHC1, FANCG, RPS4X, MINDY4, ADAP2, KIRREL1, TMEM273, KCNIP2, SLC24A4, WIPF1, SLC17A9, RNF31, TNNT3, SLIT3, CAV2, OMD, FAM13C, HGF, CFAP91, RECQL4, TCEAL7, UCHL1, FAM163A, LAS1L, MS4A6A, DTNA, MXRA8, DOK2, CPLX2, DDR2, POLR1G, TMEM107, FHOD3, KDM4B, ANKRD6, ZBED3, TNFRSF25, PIAS1, CDO1, ANGPTL4, MEDAG, ZNF608, CYLD, SNRPN, FBXO10, POGZ, PLEKHG2, GALNT15, ACHE, LDLRAD3, ZDHHC8, EVL, CHD6, SNX1, HIF3A, P3H3, PPP1R9B, PPT2, PHOX2B, MSL2, TM4SF18, PCDHA5, RAB11FIP2, PLEKHM2, MMRN1, ZNF135, MDFIC, TWIST1, UBE2E2, CNGB3, CLASP2, DNTTIP2, GALNT18, SASH1, ST3GAL3, TUBGCP4, COL5A2, GARRE1, COPS8, PLPPR5, CD40, TNFAIP6, INS-IGF2, ATP6V0E2, SOX2, ANGPT2, PIAS3, JADE2, FZD4, PIK3R3, VGLL3, HNRNPR, SDR39U1, ZNF333, COL12A1, CEP135, SRGN, CAVIN3, PODXL, PGM2L1, EPHA3, PCDHGA2, LYRM9, REX1BD, RAB2B, PDE4B, ACD, ZRANB1, RTN2, SLC1A4, ZNF710, TIMP2, SOX17, SIK3, RNF41, GAMT, SLC30A4, GLIS2, DYNC2H1, TFPI, CPLX1, TUT4, SLC29A1, PFKFB3, BCLAF1, PCDHGB3, HSD11B1L, WDR89, CELF5, IPO11, FAM168A, HSPA12B, TMED8, CD7, EPN1, C1GALT1C1, METTL26, KANSL1L, NLRP1, CD109, PIM1, CACNA1A, PCDHA1, PPM1L, ICA1L, ISLR, SUPT6H, SGSM2, PLA1A, TWIST2, ZBTB2, STC1, PDLIM4, SLC39A6, SPARC, ZNF106, HSD17B14, CPED1, XKR4, PLS3, GIT2, INO80B, CREBRF, CLASP1, CPLX3, PLPP3, CARD6, EGR2, FGD5, NCAPH2, PRNP, BTG2, BLOC1S6, ARGLU1, CCDC88A, TMEFF1, C1QTNF5, SCARA3, NXT1, CD93, PRPF40B, COL7A1, ADAMTS6, VAMP1, RIPOR1, ANGPTL1, SFRP4, CARHSP1, TCEA2, MAP4, NCOA1, TTF1, TMEM196, CTNNAL1, FZD10, PHF12, IGDCC4, NEDD4, GOLGA2, FRAS1, SPPL3, SPTAN1, BMI1, GPR176, PLAC9, ZNF385A, ST3GAL1, RNF180, CLIC2, MATN2, PKHD1L1, ALCAM, SERPINE2, HHEX, CCDC137, GPNMB, CD163, S100PBP, HERC5, SOX8, PCSK5, MON1A, NTNG2, TNXB, EME2, CCSAP, PARP8, CPLANE2, GOLGA8B, DIMT1, NRF1, PDCD2, CLIP4, GNB4, CDC42SE1, PCDH7, HCFC2, DLL3, SNN, LAIR1, TMEM9, LPAR1, GBGT1, CLEC3B, SNCAIP, METAP2, ASAP1, RBPJ, NNMT, RGS2, ZNF48, TRNP1, FGFBP2, ICAM4, EP400, PALM, KLHL22, SERPINA3, UTP4, LHFPL4, TRPV2, CCDC3, RHEB, IGFBP5, ST3GAL5, GIMAP8, FHIP2A, PI4KB, LRRC17, C1orf35, SMYD1, KCNMA1, ODF1, METTL8, EFS, DOK3, RBMS1, PRDM2, MIER2, EXOC7, SPP1, FGL2, ACKR3, LYVE1, KMT2A, GFRA3, USP37, SNX18, ABTB1, IL1RAPL2, DPYSL2, RASSF9, RAP2C, CHRDL1, CPE, CDH2, TICAM2, SNAP47, VWA1, SHC2, DTX1, TSPAN11, NRM, MAL, SLAMF6, LRRC23, GPCPD1, C1QTNF7, ASXL1, JDP2, MAGED4, SEMA3F, PTGS2, CIMAP1B, FZD3, SNX29, RASGRP4, ZNF510, ZRSR2, PTGIS, RASIP1, SACS, NFATC4, PLOD1, AQP6, CSE1L, MAGEE1, A2M, USP24, TMEM71, RCAN2, TTBK2, ADGRL2, CRYGD, DUSP15, RAB3B, TATDN2, BRMS1L, TTYH2, TGM2, HIC1, FLRT2, EIF5A2, MN1, PTOV1, FAM162B, OGFRL1, COL1A1, ACKR1, NUP210, ADCYAP1, PRPS1, NIPSNAP3B, RILPL1, PPL, FAM91A1, RAB8B, STX2, ADAMTS1, S100A4, AIF1L, RAB29, GPR37, GEMIN5, SCN3B, SLC17A7, MAGED4B, SLC39A3, NECTIN2, ZNF512B, STARD9, GLT8D2, SLC27A1, TCF7L1, DAB2, MFRP, DYRK4, ASMTL, PDE2A, GPRC5B, DAAM2, ZBTB16, IER2, IDS, CD200, CAMK2G, KLF10, BICD1, ZNF503, DYSF, METTL16, NFASC, CNTN2, SNAP25, CYBRD1, FAM107A, ITIH4, ARHGAP29, UBE2L6, ARHGEF10, LYSMD2, BRIX1, APOBEC3G, C1R, SERPINI1, PEAR1, FBXL2, E2F6, ERCC4, COLEC12, AOPEP, S1PR3, SULT1C2, THEMIS2, TCEAL1, NTRK3, FYN, FCRL2, ARID1B, PCDHA12, NKTR, ANXA1, INPP5F, SIN3A, PCDHGA9, CXCL8, NALF1, TERF2IP, GATA2, DYNC1LI1, POLA2, GLCCI1, IFFO1, GRIK3, MAN1C1, CAND1, LY6E, IGFBP7, PTGER3, SRSF8, PIP4K2B, LRRC8C, EHMT2, EMP3, RAB31, ROM1, DDX5, ADGRG4, NAV2, FAM167A, CSGALNACT2, TPCN2, PCDHGA5, SLFN13, TFEC, FEZ1, FAIM2, ZNF316, RNF145, TMEM204, TSHZ2, SPINK13, GAPVD1, C16orf89, ABI3BP, PPFIBP1, HLF, SLC25A25, NOC3L, BARD1, NOP2, FGF2, CSPG5, MTMR12, PRKAR2B, PCDHGA11, TMEM47, NAV3, PCDHGC4, ZNF75A, ELN, PRIMA1, EPHB6, TRO, LGI4, ADAMTS5, VIT, RO60, PXK, TSPAN18, ILKAP, SLC4A8, RASL11B, NSG2, DDX3X, MMP25, MFAP4, SLC16A4, SARNP, SLC8A1, GNG11, CAMSAP1, FBXO9, SYNRG, FAM199X, SPRY1, PKN3, TMEM242, RIC3, CHODL, ECSCR, RRAD, ARMCX2, NFE2, TBC1D24, MRTFA, CCDC80, KLF2, CREB3L2, ZNF44, NCOA2, ADGRA2, SEMA4A, APH1B, NRP1, PCDHA9, SPARCL1, GPR161, ELOVL4, FLOT2, PLK3, YJU2B, GASK1B, ATP6V1C2, DCAF16, PLSCR3, DOCK4, SIX1, SAMSN1, SPOCK3, CD248, FER, FHOD1, EMP1, GRAMD1A, LBH, RAB37, ADA, G0S2, SELENON, TMEM108, TNPO2, ADNP2, PCDH9, FAT2, DDX25, TMEFF2, SLC6A1, IL11RA, DZIP1, ZNF583, MAP9, CBFB, CUTC, PHLDB2, INMT, DGKE, RASGRP2, FBLN1, GPRASP1, ARL4C, KIF5A, TMEM200B, RPS6KA2, RAPGEF1, CNRIP1, PCDH17, PCBP4, ENTPD1, CDC73, PPIL2, CD276, CORO6, DHX30, KCTD12, TBL1X, GOLGA8A, YEATS2, PRKCH, MEAF6, SORCS1, FBXO11, ZFP36, CHERP, KIF3C, FST, ETV1, DTNBP1, HNRNPU, RRP1, MMD, CACNA1I, PCDHGB2, SKI, DLGAP2, ASTN1, TBX18, CD44, RPL17, ZNF568, CBX7, DNMT3A, NEFH, CLEC14A, LOC728392, HEMK1, ATP8B2, INPP5E, MYCT1, PPT1, FRMD6, SH2B2, ARHGAP24, EEF1A2, ZNF862, ISYNA1, TRIM27, PDGFRB, TUBB2B, LY6G6C, FGR, NENF, CEP164, SHISA9, RGS16, PCDHGA3, THOC7, RHOB, PHF19, DIPK1A, RASSF4, CYB5R3, THY1, RAD23A, EVPLL, STXBP1, ZNF532, AKT3, NOL9, AP1S2, HBG1, TTL, TBC1D16, RBPMS, ANKDD1A, REL, TBC1D25, GRID1, TXNIP, STAB2, BNIP2, PLEKHO2, METTL3, WNK1, RGS1, FGF13, ARHGAP33, PPM1F, PPP6R2, ABHD14A, KLF11, BCAT1, PTPRN2, PLEKHG3, JUNB, SUPT3H, LONRF1, P2RX1, THBS2, QSOX2, PLIN5, HECTD2, FHIP2B, MAFB, TUBGCP6, TUB, NPRL3, GUCY1B1, HSPB2, TMEM222, LILRB1, PPP3CC, EDNRA, SRGAP2C, DCAF5, PTPRO, LMAN1L, SRPX, RGN, GIMAP4, ADAMTS3, CCL2, TAGAP, ARHGAP10, CDH5, RUSF1, GRK3, ZNF883, HEG1, MMP16, ARMCX4, PCDHGB5, INTS3, COQ8B, SFRP1, LIPI, WARS1, SAMD3, HNRNPCL1, OR51E2, MRAS, DUSP10, VNN2, ROCK1, CLEC2B, GTF2E1, KCTD15, MEOX1, UBOX5, GLI3, FAM193A, PRKCB, NFIC, SYT4, GLI1, AKR1E2, CIRBP, TCEAL4, ZNF521, CXCL12, RTN1, ASIC1, MIIP, CCP110, SLC43A3, PDLIM3, ZDHHC17, N4BP2L1, CXXC5, CTSF, FGFR1OP2, SART3, RNF139, ZNF853, CTNNB1, PTPN12, TUBB, KLHL26, ITGBL1, LPIN1, B3GALT6, CYP27C1, FAM120C, PCGF6, TMED7-TICAM2, TCIM, ZNF337, KIF3A, ETV5, ARIH2, CLIP3, RSBN1, DIPK2B, MAP3K20, CPQ, DENND3, TBC1D9B, BST2, NES, ZNF25, ZMYM4, EHD1, DCLK2, FAM171B, SETD5, FBLN5, SMARCA2, CAND2, ZHX2, WDR6, CERS5, UBN2, PALMD, SMIM3, PCDHGA7, TNFAIP3, CPN1, DDX10, ADGRL4, STK4, MELTF, SRPK2, CEP85L, PBXIP1, ITPRIP, PTHLH, DPT, CDH19, ANK2, TAF9B, ADCY4, CAMTA1, DPP9, ENAH, PCDHAC2, TMSB15B, CROCC, FXR2, ZNF625, RHOJ, MARVELD1, NFKBIA, ANKRD33B, MOB3A, CMKLR1, VAT1, PHC1, SHANK3, NPY2R, LRRFIP1, DNAJB5, RASGRP3, GNAL, SLC41A1, IGFBP6, EID2B, SERPINB9, PHF21A, TXNDC15, KDM6A, SRR, HNRNPC, FABP4, PHIP, ACSS3, CALD1, LRRC4C, PECAM1, NDN, UBE2I, VAMP4, FZD2, CEP89, SLC30A2, ADGRL1, BEND2, DLC1, CARD14, NOTCH1, LPL, HBEGF, GREM2, EZH1, OBP2A, SULT4A1, ATG7, PCDHA13, APOBEC4, GPX8, OLFML2B, KLC1, MYH10, ARID5A, SLIT2, PRELP, EPG5, DDX24, DEGS1, CBX6, PAM, PHYHD1, USP12, CALHM5, ZNF329, SPRYD3, GLI2, TMEM43, FAP, ZNF292, PTPRM, RUFY2, OGFR, SH3BP5, KRTAP13-1, ENTPD3, NMT1, ICAM1, PCDHA4, FAM117A, PHC2, CADPS, ITM2A, ARID1A, UBXN10, RELT, TSC22D2, GAL, HCFC1, FCRL3, PMP22, MICA, PHLDB1, MDN1, SPON2, EGFLAM, STK10, TPST1, CAPN6, SRM, SHE, COX7A1, SCLY, SH3RF3, KIAA0930, DENND6A, NQO2, S100Z, COLGALT1, ASB3, NRXN1, SAMHD1, POGK, GEM, P2RY14, ANKS1B, CSF3R, SFSWAP, TIE1, PCDHGB4, ZBTB47, GIMAP6, BHMT2, LHX6, MTR, ARMCX6, SPCS3, FMNL3, B3GALNT1, ZNF274, TRPS1, APBA2, NRN1, CEBPD, TBC1D1, PIEZO1, RORA, ZSCAN18, HOXC13, TWSG1, PER1, NFKB2, OGN, GDPD5, HNRNPD, NID1, CEP250, SOCS3, MS4A7, RASA4B, BIN1, CELF2, HYAL2, TIMP3, COL1A2, LZTR1, PELI3, CILP, SCGN, CEP120, SRP68, HEXIM1, IL12RB1, PLXND1, SYMPK, ST6GALNAC2, SERPINF1, KLF6, CLDN11, NFATC1, UBE2D4, GALNT16, ARAP2, CALHM2, PDZD2, FKBP7, CHSY1, DEFB121, OLFML3, CDC42, LPGAT1, CDKN1C, CHAF1A, SHFL, STAT5B, B4GALT2, ITPR1, PCOLCE, WAS, ZFTA, A4GALT, DUSP1, LCP1, FADS1, CHD3, DBN1, FAM229B, VAT1L, FLT3LG, SV2B, JMJD6, RNF144B, FIGN, DEPP1, PCDHGB1, L1CAM, IMPDH1, SLC2A3, STX11, EIF3B, MMP14, PTPN13, RUBCN, THAP7, TSPAN5, NISCH, SSPN, NUAK1, ELAVL4, CSNK1E, FOXP2, RELN, GPBAR1, ATF3, CDC25B, LHFPL6, ZNF358, ESAM, OSBPL8, ATG16L1, LCAT, PHGDH, INTS15, FCHSD2, GYPC, MAPK10, DNER, COMMD10, ITGAM, GFRA1, DKK3, TNRC6C, HUWE1, PWP1, NEBL, POMGNT1, RFTN1, BEX2, STK3, GATM, ARL13B, SEMA3G, RBM17, ALMS1, GPSM3, PPP2R5D, CNR1, PCOLCE2, MPDZ, SYNGR1, TNS2, RERG, SLC13A3, TTC17, KCNE4, STAT5A, RSPO3, LPCAT1, AP4S1, CHST12, CHD2, CAMSAP2, PLAAT3, DST, BRD3, GSTM5, EGR1, TMEM255A, ABLIM2, ZNF347, EXOSC6, MAPT, CREB5, TGFBR3, PDE12, CXCR4, JADE1, CPSF7, ARHGEF3, LDOC1, MAP3K6, USP11, CD70, DOK5, SF3A3, SUGP2, OCM2, CTNNBL1, MNT, JAK3, PARVB, APBB1, ARHGAP23, PEG3, TFEB, SSBP2, PCDHGA10, C11orf58, NAP1L1, MAP4K4, GPR27, KCNQ4, CRISPLD2, FBXO34, ITGB1BP1, SCG5, TIGD7, CYB5R1, RYR3, CLCN6, SPART, SLC9A9, MAPKAPK2, IFITM2, TRMT10B, PCDHGA6, TTC28, RET, PRXL2C, SFRP5, TRMT112, SBSPON, CHIC1, LAMC1, RAB34, PALM2AKAP2, APOL2, NCOR2, SLC35B4, GNL1, FBXL7, CMTM3, RABGAP1, SYPL2, SCN11A, LRRC70, TPST2, MICB, LOXL3, IFI16, ZFHX3, CDK5RAP2, CD47, PATZ1, TRIM61, DCHS1, HNRNPDL, NFATC3, MEOX2, CCDC82, ZNF580, ECRG4, MMP11, SH2B3, PTPRS, NR4A1, MAP3K7CL, SEC22C, C5, DRC7, ZFP82, NAA11, C21orf91, IL16, ELMO1, FSTL1, TMEM158, SRSF3, LDB2, ROR1, MSH6, MAP1B, VKORC1, TGFBR2, NOL3, ADAM12, DVL3, ANTXR1, GFPT2, KMO, TREX2, KCTD18, MAP3K14, RAI2, EEF1D, H1-10, INA, MED27, P3H1, CNN2, CAPRIN1, FOS, ZFP36L1, HSPBAP1, SDC2, ODF2, GARNL3, LEFTY2, RIMOC1, CRABP1, NUDT17, CCL3L3, BSCL2, SKAP2, SERGEF, SNX8, RLF, EFEMP2, PSIP1, KDM6B, ST3GAL2, FLYWCH1, GPC6, MEF2A, C2CD2, ARHGEF17, C11orf96, RBM24, CFD, KCNIP3, GRM5, SNAPC5, TSC22D1, GAS7, PBRM1, FRMD4A, PCYOX1L, SH3TC1, HTR2A, FMO1, RASA4, SEZ6L, TMEM100, DCLK3, ACO2, ANXA5, NXPE3, LINGO1, CUX1, MYOC, PRPF4, CCL3L1, VEGFB, CNPY3, ATXN7, NFIA, CCL3, FADS3, SIRPA, PCM1, ZNF354B, SCG3, GSDME, NIN, POLR1E, POU2F1, CCNI, DUSP5, GNB5, H3-3B, USP13, LCA5, LRRC32, FXYD1, FBLN2, CHST3, ABHD13, F10, EXOSC9, SETD2, BBX, ELK3, POU2AF1, CFAP276, IGF2, DCLK1, PIP4K2A, PCDHA2, WDR1, LUM, TTLL7, SPTBN1, TSPAN4, HBG2, CCL4, PCDHA6, INAFM1, CUL9, TBX1, PALD1, ZBTB24, MAP2, CHN1, MECP2, SYT11, GJB4, CC2D1B, XKR6, CC2D2A, TPM3, ARL6, CH25H, TSPAN32, SUSD2, MPRIP, GPR183, ANKRD28, FCMR, PACS1, ZBTB20, KDM2B, CCND3, RREB1, SPHKAP, EIF1, SFT2D1, TMEM109, WDR54, PELI1, MYCBP2, EGFL7, SLC39A13, SSBP4, FILIP1L, QKI, HSPB8, ADAMTSL4, SNED1, BRD7, ADCY5, DCUN1D5, MCM10, ZNF746, RBM15, LIN7A, RPS6KB1, MOSMO, IKZF4, TRIB1, HOXD3, SNURF, MVB12A, BORCS8-MEF2B, HOMER3, INPP4A, OLFM1, IGSF10, GRB10, GATA4, RBBP6, SNX16, STRADA, HASPIN, LMO2, ARID5B, TCF4, PARVA, C5AR1, ZNF423, AFF4, RING1, EWSR1, FBLN7, FAM20A, C7, PCDHGC3, SLC15A3, SLC9B2, COL16A1, SLC38A2, GREM1, CRYBG3, GP1BB, NFIX, SYNGR3, GABRB3, HOOK3, TOX2, HABP4, FAM193B, FLI1, PCDHB4, AKT1, RANBP3, TBCD, PGBD1, ELOVL5, HACD4, REG4, DMWD, SLC48A1, DPYD, NRBP2, SNU13, LRRK2, RBP7, KYAT1, TUBA1A, LOXL1, TPGS2, CHRNA3, MARK4, PPEF1, CD81, MAN2A2, MAGEH1, MEF2B, NFAM1, RNF216, CDH6, MAB21L1, WDR74, GNAO1, NLN, ZFPM2, PCDHGA12, BACE1, ARFGAP1, PCDHA7, PLTP, TLR5, STKLD1, CADM3, LSM10, FGFR1, FAM234B, SLFN11, GDF1, RAB33A, KLF7, ZNF444, TXNL1, ELK1, PCDHA3, BSND, UST, SHC3, VSTM4, PPHLN1, MRC2, ACTA2, R3HCC1, GTF3C1, SAP30BP, NCAM1, UBTF, WWC3, JUN, CASKIN2, MOXD1, TEK, CLK2, N4BP1, RXRB, DDX18, RNF122, IRF3, FKBP15, IL10RA, RILPL2, H2AC4, PNRC1, CCDC85A, SSC5D, TESC, TGFB3, TNFAIP2, HIRIP3, PITPNC1, RHBDD1, COL18A1, ABCC1, UIMC1, MACF1, PTP4A3, SLC25A28, OLFML1, PEA15, CSGALNACT1, FHL1, CDK14, AP1M1, TPR, CCNL1, ARL3, MLLT11, RGMA, LMO4, SMARCD3, CENPP, RAMP2, EMCN, RPL10, PPP2CA, LAMA4, SRGAP2, CNP, PRPF31, BCL9L, GFRA2, NUDCD3, GBP4, MAP3K12, DNAJC18, PLXDC1, TAPT1, NKIRAS1, ZFX, IPO13, TSPOAP1, ZNF546, UTP6, ZC3H18, ADARB1, COL14A1, ZNF32, ESYT1, RBMS3, CBL, RGS10, RARRES2, LAMB2, CUEDC1, DUSP2, PCDHGA8, CCDC8, AKAP8L, GABBR1, SLC35G2, SOX10, CP, ARAP3, NFATC2, P2RY13, ZNF805, PTPN14, CCDC50, DMD, ZBTB4, RNF166, TFAP2C, BTN2A1, RIOK3, NT5DC2, CTHRC1, LIFR, SYT15, FCGR3B, ABI2, MCMBP, VWF, HMGXB4, CD274, TLCD5, ARHGEF6, TRIB2, ADH1B, ABLIM3, CAB39L, TPPP3, BCL6, ARHGDIB, CFAP300, SPIDR, BEX1, LCP2, KCNT2, PRRC2B, CABIN1, PJA1, PIRT, ENO2, ANGPTL2, KRT24, JUND, CLDN5, C1S, PHF1, NR4A2, ZMYM3, POU2F2, EMILIN2, COQ6, ZNF418, SHISA3, GPR75, KCNJ13, LAMA3, KBTBD2, RFNG, PES1, DUSP26, TMEM184B, CYP1B1, ARID4B, GRK5, ZNF677, FXR1, BMS1, IFT46, SOCS1, NDRG4, CHPF, SCPEP1, CYYR1, RRAGD, WNK3, POMT2, PRICKLE1, NMNAT2, KCNH2, GATAD2B, LRRC20, RABEP1, ING3, PAPPA, RPAIN, KIF5C, KLHL13, THSD7A, USP4, SCN4B, NSG1, PCDHAC1, CGNL1, S1PR1, SESN3, LRMDA, CREM, SYDE1, DLX1, UNC45B, ARHGAP5, TRAF5, EBF1, PDE1A, RECK, KLHL41, SAV1, RIMKLB, KRT3, PARP6, TUBB2A, ULK1, HELZ, PSMD11, CPEB1, BCAM, CCN1, SULF1, ZNF84, RGL1, ADRB1, ARHGAP15, COCH, CRTAP, ATOH8, SETD7, TMEM91, MMP19, MEF2C, NOTCH4, ACTB, FBN1, LYSMD1, WNT2B, LGI1, SFXN3, LARP6, PDE10A, C1QTNF3, DUSP7, SRSF5, CELSR2, FBXO43, NOTCH3, CERCAM, LRCH1, ADNP, KIF1B, CTNNA2, PCDHGA4, FAM219A, ADGRD1, CHST11, RALGPS1, SLC6A7, LYNX1, SGCD, GKN1, TRIM8, EVA1B, FCGR2B, BHLHE22, STMN3, TOP3A, NT5C3B, CBR3, APOLD1, FAHD2A, ADARB2, GNAI2, SYVN1, ANKRD35, NPR1, PDPN, SNRK, PXDC1, ABHD16B, APOBEC3F, IFI44, HSPA6, C1QTNF1, SOD3, GLIPR1, MCAM, CLU, RUNDC3A, ZNF275, IPO9, PCDHA10, CD86, TSC22D3, PDGFB, SFMBT2, HTRA1, SYNE1, PRAMEF2, ZNF507, KLHL15, ERN1, BATF3, GDI1, DENND4B, PARD6G, SPIRE1, DRAM1, MAP3K4, ILF3, POU3F1, TOB2, VAMP2, LTBP3, NUMBL, FICD, ADAM33, GGTA1, CX3CL1, ST6GALNAC5, POLR2K, HERC1, VIM, ZNF175, MFNG, PRLH, MFAP5, PACS2, N4BP2L2, ELMO2, AHR, LARP1B, HSD11B1, EHD3, ANO6, ZNF585A, FANCD2, RHOQ, PKIA, MAFF, CCDC66, PCGF2, MYO5A, ST6GALNAC3, MLLT1, PCSK2, TMOD2, TMEM39B, ANXA6, LRRN4CL, BTNL9, TEAD2, EFEMP1, ZNF618, PRDM16, OAZ2, FAM135B, WDR33, TACC1, IQCB1, TGIF2, ZBTB25, CBX4, AFAP1L1, IRAK3, FOXJ2, ICAM2, BGN, AEBP1, HSPA12A, S1PR2, RBP1, CSRP2, GSTA1, COL4A1, CTSB, DUSP22, FGF7, ZNF202, COL8A1, ZEB2, BAZ1B, ZBTB46, WDR44, NAP1L5, MROH6, BLVRA, DORIP1, ANKLE2, DACT3, GNG7, PCDHGB6, PCBP3, ADPRM, OBSL1, ITGA9, RASL12, C1orf54, CTSK, GM2A, ST8SIA1, YARS1, ANAPC7, LATS2, JAM2, ZNF331, SFTPD, OSR2, CNTNAP1, CAMP, SCN1B, DTX3, PCDHA8, PLEKHB1, LTBP1, ID4, FOXRED2, PITX1, ORAI2, ITIH3, PNMA2, SEC22A, UVRAG, KLF15, EPB41L2, WWC2, LMF1, PTGFR, SGSH, IPO7, SLC16A11, AKR1B1, MSL1, FBXO41, ZFP28, MMRN2, PSMB1, UBE2U, CD34, ASB2, MACROH2A2, DNAJB4, BLMH, MEIOC, FPR1, CRTC3, DNM3, FBXL12, ZNF229, FAM219B, TREX1, PODN, ANKS3, ACTA1, KLF9, NOP56, FKBP5, IFITM3, ASTN2, SLC1A2, KCND3, MAPRE2, PSMC3IP, MGP, SYNCRIP, SCRN1, DESI1, BNC2, VEGFC, FBXO3, POLR1F, EVC2, PCDHGC5, NTM, BHLHE40, ZC2HC1A, TOR1AIP1, GUCY1A1, ADAM19, AXL, KPNA5, MCC, ADRB2, LRFN5, CD99L2, LRRC15, CCN2, PSMA8, SESTD1, PCED1B, SLC35F1, CYTH3, PDE4A, ZNF20, STOM, RBM38, CUL2, SMAD3, CEP170, RCN1, SV2A, RAB3C, MR1, DUSP6, PHLDA1, APOD, TMTC1, COL28A1, LIX1L, SETBP1, ZFP36L2, CRISPLD1, GPR65, NOTCH2, LAMA2, SNAI3, RYR2, GON4L, TRPC1, CEP68, ZNF285, KCNMB4, LILRA2, BRD10, FAM20C, ABCA2, SWAP70, CLDND1, BNIP3, RPL5, SEMA4C, SVEP1, CCDC149, MYOF, FANCA, AFF3, RAD1, NCDN, SYT1, NAV1, TFE3, KCMF1, PCDHGB7, RGCC, CEP112, COL8A2, IQSEC1, ZNF671, SERPING1, SIRT1, PDP1, ZNF83, GAP43, RAI1, PPIL6, PCDHA11, SEC62, CD69, FECH, SUPT16H, HOMER1, MAP3K3, FOXP1, ELL2, ELAVL1, WDR35, ERC1, NR3C1, WDR47, OSMR, MCL1, TMEM245, SLC27A3, DUSP8, COQ10A, CMTR1, ZNF362, TIAM2, MCRIP1, CADM1, LST1, TCEAL3, IL1B, THBD, TBXA2R, GPC1, CHD8, CRIP2, EHD2, APBB2, ST7L, DCN, KLHL29, ZMAT3, CEBPB, TNFSF8, PCDHGA1, CYRIA, STING1, BASP1, TNS1, PRAMEF1, GJA4, SGTB, PKD1, LEPR, ATM, PRRX1, JAG2, RAD18, CLSTN3, WSB1, SLCO3A1, NR2F1, NAP1L3, AP3M1, SPACA9, PPP1R15A, HOXD9, TMEM74B, ATAD3B, DENND2B, HNRNPM, ST3GAL6, MAMDC2, PML, ARHGAP31, NR1D2, VEGFD, ANGPTL6, TGFB2, ATP6V1F, GPX3, KLHL10, RUNX1T1, ASPN, ELP2, USP51, AKT2, IGF1, RTL5, CNTN1, DNAAF9, ITPKB, GRIK2, KLC2, NR2F2, CCDC28B, HES4, MSN
